Paper: PMC5059470
Gene lists read by software from the paper's tables and supplementary files (Rummagene). Names were converted to human gene symbols, whatever the organism studied; row order is not kept.

Column: ncomms12992-s2.xlsx-Sheet1-Unnamed_3
Caption: Supplementary Data 1Sanger validation
Genes (85): GPAT4 HCRTR2 HPSE2 SHANK2 CNTNAP2 SENP5 CDC16 PADI3 ADAM9 SEC14L1 NCAM2 CDH6 ASB18 SPART KMT2B CENPC GPC6 PDE1C SP3 CALCOCO2 TP53 DOCK4 CAAP1 SLCO5A1 MB21D2 CD163L1 KCNH5 CCNE1 FHIT UNC5D STK10 SLC27A5 ECPAS ME1 PTPRG PPFIA1 PREX2 TCERG1 RNF2 PACS1 C8orf34 BCAS3 MAP2K3 PTPRD RNF44 GGH TERT LRP1B ZNF891 ZNF605 DNAI1 FRAS1 EDIL3 CECR2 MRGPRD WASHC1 DTD1 SND1 SORL1 UBE2H PDZRN4 AHRR GPC5 SNTG2 VIPR2 ADAM32 CXCR4 GRAPL ZNF830 PIK3C2G ROBO2 LHPP ZNF423 ZNF845 PXDNL FCHO2 SUGCT CCNA2 RNF220 POTEG CNTN4 FRRS1 NOP58 WDR45B DENND1A

Column: ncomms12992-s6.xlsx-CRS-NOCRS-Supplementary_Data_5_Integration_Frequency_in_cirrhotic_CRS_and_non-cirrhotic_no-CRS_Tumor_Samples
Caption: Supplementary Data 5Integration Frequency in cirrhotic(CRS) and non-cirrhotic(no-CRS) Tumor Samples
Genes (706): ME1 SUGCT SLC6A12 RNF2 DDX6 CACNA2D4 HIGD1A AGO1 AFF3 SVEP1 ZC3H12D FRRS1 PDGFRA VEGFC RNPS1 SAR1A GRM5 PHKB OSTN SH2D4A PAN3 CDYL2 SUDS3 PPIL6 CUEDC1 TTYH3 GCSH CCDC32 NXN ABCC10 BTBD9 HPSE2 NELL1 CD163L1 SASH1 SLC6A6 SYNDIG1 DIAPH1 KAT6B FARS2 TRIP13 LYN COL6A3 GGH SLC9A3 CMSS1 YEATS4 MMP16 CCDC178 ANKRD30BL TRIM2 LRP2 LHPP GSK3A EMILIN2 CNTN6 ANO4 ELOVL6 MYO16 TCF7L1 FTO EIF4A3 CHAMP1 RALGAPA2 IGFN1 AKR1C2 ULK2 LOXHD1 SRCAP IFT140 HTR3D MATCAP2 PRKDC PCLO ROBO2 ZNF729 CABIN1 NECAB1 INO80D CCDC158 BBS5 SPECC1 FST ERBB4 WASHC1 GRIN2A CHRNA6 MSRB3 EDIL3 TLCD3A WDR64 IPO11 CDIN1 SLC9A4 SOX5 ZNF605 SLBP FGF4 IQSEC3 INTS4 LRPPRC STK17A PDZRN4 ZNF141 FBXO15 MTERF3 SMYD3 MED9 ABCA13 CCDC7 NLRC5 ELP2 CXCR4 BOD1L2 PLEKHO2 ACTA2 HELZ DDX19A ABI2 ARSG GRM7 AHI1 ZDHHC11 PRKAA2 CENPC DPP10 DCT EPB41L2 TCERG1 SENP5 CDK5RAP2 GPHN PAXBP1 CLSTN2 LRATD1 CNBD2 UNC45B LYPD6B GGT1 CDH4 C7orf57 ANKRD11 FHIT FYCO1 PTPRT PXDNL CLVS1 TNP1 ZNF212 VIPR2 EEPD1 ASIC2 ADAM9 ZNF891 SHROOM3 CADPS ZGPAT CTBP2 FAM168A TBXAS1 GLP2R IGF2R GRIK2 PTPRG LMLN VIRMA SMARCA5 PRKACA LRP1B POR ASAP1 FAM13B KDM8 SLC26A3 CDKN2A COL20A1 PRPSAP2 RAPGEF1 JPH1 ERN1 ZNF740 GSK3B CELSR1 NRDC ATP10D MOSPD3 EBF1 GGNBP2 RBFOX3 MAP4K4 LMAN1 MLIP VXN MRPL20 CNTN4 C8orf34 SGO2 CDH6 ETV2 CALN1 PATE1 ADAM32 KTN1 CCND1 NR3C2 KMT2B PUS1 DEFA1 SORCS2 ARID1B GPAT4 ZNF254 NUB1 ULK4 UBE2H IDH3A L3MBTL4 JAZF1 CLOCK COL23A1 PIK3CG MNAT1 SPATS2L EPN2 BSND PLXNB2 ENG CENPF CECR2 PEPD LPP RAI1 USH2A BICDL1 STK10 PEMT COPS3 C21orf58 CROCC DIS3L2 POTEG GMDS SLC25A21 RUFY1 OR4F16 TRERF1 TANC1 NRXN1 OR4F21 GLIS3 RIMBP2 CSMD3 KCNJ6 DTD1 BSPRY FAM114A1 PLIN4 NUP205 BNIPL JAKMIP1 WDR49 OR14I1 CAMK2D MAP2K3 PIP4K2C ABTB3 NPR2 STAT1 RASA3 NCAM2 ABR FREM1 AKAP13 MRGPRD ZNF830 ZC3H11A AGBL4 ARMC9 PRKCG ARPP21 CELA3A FOCAD ZCCHC24 ST18 MOB2 COL5A1 ARHGAP10 FGGY ODAD2 RSRC1 APLNR MAP3K13 COX7A2 LETM2 CLASP2 ACOT7 PLAA LINGO2 DEFB4B AZIN1 ATAD5 TSGA10IP NOP58 TERT PIK3C2G CCNE1 RALY CWC22 SLCO5A1 SLMAP ARL8B FNDC11 ANKHD1 TRPM1 KDELR2 EXOC6 CLPTM1L UBLCP1 ADAMTS12 TVP23B KIF3B NBEA EPS8 EFCAB5 ADTRP CYTH1 ARHGAP20 LIMK1 C19orf44 TMEM278 DKK4 FRAS1 CLYBL XYLT1 TRIM48 UNC5D LINGO1 MIER1 PIGL SPART WWOX HFM1 ZNF595 CDC27 CAP2 CBFA2T2 ATXN7L1 PLXDC1 ADK WDR45B RAD51B ARHGAP32 ABCB4 CACNA1D RCAN2 MAPK9 MBTD1 STK32A WWP2 GPC6 SLCO3A1 PARP8 STARD13 ERI3 SRGAP2 EBF4 CHD9 IL1R1 SAFB TPCN2 MON2 MYOCD RP1 FYB1 VPS72 KALRN SYN3 LEKR1 TRIO IGSF11 POTEH PTPRD RNF44 TUSC3 DLG2 CD163 ASPA UNC5A MYO1D LAMA5 HDDC2 SND1 KLC3 PLPP1 DNAI1 BMP6 XPO6 NTM ARSA SMARCC1 ELAVL2 TVP23C THSD7A SORCS1 PREX2 OSCP1 EFR3A ACACA LTO1 KPNA1 ZNF586 RPN1 KCNH5 ZSWIM6 RGS13 PARP12 NIPBL ZCCHC14 TXLNB KANSL3 BCAS3 SIDT1 SIRAL2 TBC1D2B PALM MGAT4A CFAP46 CCDC91 MB21D2 HORMAD2 KCNN3 SP3 PACS1 UBE3A ZBTB32 CTNND2 ARHGAP42 CPS1 CCNA2 NBPF20 DEFB4A RNF220 STAR PRKCE CLIC4 RWDD4 SF3B1 CLUL1 CHLSN RPS6KA5 VSTM1 BHLHE40 SNTG1 SORCS3 PARD3B TNFRSF19 TBC1D13 SEL1L3 SPRED2 NTN1 UNC13B KLHDC1 SLC35F1 CCDC3 ROR1 BBS7 ADCY9 ZMAT4 RNF10 AXIN1 NRG3 CCDC144A EXOC4 IFT80 ZHX2 PCSK6 FCHO1 MAT2B GPX5 DOCK4 EEF2K SPEF2 PAK5 SFPQ ACTN4 LSM8 DMRT1 VWA3B FSTL4 CEP192 GNAT1 TNNT3 HERC2 CHST11 CFAP97 BAX TOX NPHS1 ITGAM SLC12A7 TSNARE1 MRPL1 ZNF423 CLTCL1 CX3CR1 DCLK1 ZNF704 ANKRD12 CDC16 ADCY2 CNTNAP2 STN1 DAPK1 COL15A1 COG5 LSS SIM1 PATZ1 CARM1 GSG1L NUCLEOLIN POTEM SLC25A18 GANC G6PC1 MUC12 HMG20B SORL1 CDH18 SYPL1 MB LMF1 METAP1D FDPS DCDC2C PABPC3 CASP10 PPFIA1 C2CD4A KIAA1671 NRXN3 CLEC2L IQUB P4HB TFDP2 SH2B3 LSM14A FXYD1 GALNT10 RNF212 SNTG2 C11orf24 LRSAM1 SMAD9 TBC1D5 DNM3 HCRTR2 FCHO2 SWAP70 BRWD1 PRDM6 ZBTB38 HS3ST2 RCC1L TENM4 ABCC5 CERS3 UBE4B ZNF19 HMGA2 ATP11B COL4A1 MROH2A MACF1 DNAAF4 CAAP1 AHRR SCFD2 ANO1 NLRP5 IPCEF1 NKAIN2 GRID2 SRMS SHISA9 SULT2B1 ST3GAL4 SWSAP1 GSAP PDE7A KDM4C FAT3 CDC73 C16orf82 EYA4 RAB11FIP4 NSMCE2 ADCY5 ECPAS KYNU NSD3 NOTCH2 LRRC28 ESRRG RICTOR ZNF845 CIBAR1 TMEFF2 ADRA1D SLC27A5 INPP4B ZFPM2 OSTM1 IGHMBP2 MX1 STYK1 PPP2R5C USP1 ATF6 GALNT7 ARID1A EMC7 KSR1 ANKRD13C GPC5 SHANK2 MTG2 DHRS7C PALM2AKAP2 CDH8 AGK SHISA6 TGS1 TMEM217 DUS2 GGACT COA1 CDC42 LRRFIP1 MUC4 PTH2R INVS ARHGEF37 ABCA4 TP53 CYP4F11 IQCJ-SCHIP1 GOLGA7 NOL9 SWT1 VGLL4 SLC10A1 CALCOCO2 PDE1C PCDH9 NACC2 ATP13A5 DENND1A SLC1A7 GRAPL TAFA5 PRIM2 NUBPL ASB18 VPS50 ILRUN WASF2 TRAPPC9 IRF2 ATF7IP2 MGME1 CNTNAP4 LRRC4C SLC12A3 SEC14L1 TNFRSF9 CCDC93 APBA2 BCAR3 TPTE2 MS4A13 DUSP22 HCN1 CYP2S1 RBPJL RBFOX2 OR4F5 PAPPA2 ARNT2 TEX14 DHX32 ARHGEF12 CNTN5 THNSL2 RCSD1 PADI3 FN1 EDF1 SLC71A2 BTRC LAMA3 RAPGEF6 BANK1 SNX27 PDE11A DOCK9

Column: ncomms12992-s5.xlsx-TN-Supplementary_Data_4_Integration_Frequency_in_Tumor_and_Normal_Samples
Caption: Supplementary Data 4Integration Frequency in Tumor and Normal Samples
Genes (917): PRKDC KMT2B FAM114A1 RNF220 CAMK2A PAK5 ITGA11 CFAP46 SRGAP2 SLC32A1 PTPRG WWP2 GSK3B BHLHE40 UBE3A KDM4B JAZF1 DENND1A ZFPM2 CFH CERS3 CDC16 ABCC5 WDR45B LAMA3 MX1 PAN3 STAT1 SUGCT ATP13A5 THNSL2 TVP23B ROBO2 SLC27A5 TSC2 ZBTB32 MTG2 ANKRD30A NSD3 SASH1 MNAT1 PALM2AKAP2 VIPR2 FGF14 CAAP1 SLC25A21 HPR TPH2 CALN1 GAL3ST1 CTBP2 G6PC1 CAMTA1 PRDM6 MYO1D TMEFF2 GRPEL2 ZNF845 ULK4 CCDC178 ZNF740 TRIM48 BPNT2 TBC1D13 IMMP2L ADTRP RRAGD UNC5D PRKAA2 USP1 NRXN1 ANKRD13C OXR1 SLBP COA1 RNF2 SH2B3 SGO2 CCDC3 CMSS1 SLC25A20 CLASP2 VPS50 PDE1C TENM4 FSTL4 LRRC4C MAP4K4 CAP2 PAPPA2 PARP8 XYLT1 TRIP13 POTEM TNNT3 CACNA2D4 PIK3R1 ROR1 SMARCA5 GPAT4 ZC3H15 LYN P2RY2 NTM ZCCHC14 FAM13B LOXL2 RABGAP1L RNF212 RALGAPA2 DIS3L2 SP3 FIP1L1 RASA3 HMGA2 MYO16 PRIM2 PTPRD LINGO2 CLEC2L FBXW11 IGFN1 ARMC3 SFPQ TMEM181 SEC14L5 CX3CR1 PRKCH GGACT ME1 LRPPRC CCNE1 CSGALNACT1 ATF6 ZC3H11A COX7A2 PRKCG CHAMP1 AP2A2 ASB18 STAR SHANK2 PDE1A ENDOD1 FANCC TRPM1 SLC6A12 TCERG1 FNDC11 ASPH SWT1 OSTN SBK2 BSPRY ASPA SIRAL2 SLC35F1 PREX2 CUEDC1 MED9 NOTCH2 PGPEP1 DCLK1 NPHS1 FYCO1 PTPRT DNAJC1 CHRNA6 CLOCK KIF3B NECTIN3 SNRPN PIGL ATXN7L1 CNGB3 REM1 STK17A ABI2 SLC9A3 OR4F5 CYP2S1 ZSWIM6 CHD9 CYP2C9 PDLIM1 FCHO2 UNC13B FHIT GSG1L UBLCP1 BCAS3 CCND1 PPIL6 MAGI2 ST3GAL4 ELMOD3 C8orf34 ADCY5 PEMT ALDH5A1 UNC5A RAD51B MTERF3 BMP6 SYNDIG1 TVP23C CDC42 SNX16 NDST3 RCSD1 DCDC2C ACBD7 RNF103-CHMP3 TMEM132B ARK2C ZNF254 GBA1 ALKBH7 FDPS ZNF808 IGHMBP2 NRXN3 IQGAP2 PPP2R2C AXIN1 GANC BOD1L2 ZC3H12D OR4F21 CFAP97 GOLGA7 TNFRSF19 STX6 DLG2 FBXO15 ATRNL1 LMF1 GPX5 ERI3 ZNF74 TNFRSF9 ZNF830 EVPL DLGAP2 SNRPB STYK1 CCDC32 ARHGEF10 INTS4 ABTB3 LRP1B ANKRD30BL ACTN4 CRADD ZNF212 ESRRG RGS13 ANKS3 ABCA13 SNTG2 ABCC10 VGLL4 STK32A SNTG1 WWOX CACNA1D PHKB TMEM217 FARS2 FGF4 ADRA1D SMCO4 TRIO ARHGAP20 LHPP LINGO1 DUS2 DHX32 KDM4C ZNF141 KAT6B KPNA1 PCGF3 POR ITK FOCAD TEX14 SMYD3 ULK2 ARNT2 EXOC4 MRPL1 TTYH3 DMRT1 PLAA APC TP53 STK10 PTH2R ZNF404 CLIC4 MUSK KLHDC1 KLC3 DDB2 GATAD2A ZNF423 KALRN CTNND2 SHISA9 HCRTR2 LMAN1 RAB11B MGAT4A BRWD1 LPP TMEM167B CNBD2 TSGA10IP TMIGD1 TSNARE1 CWC22 SLMAP LYPD6B PCLO MMD MB GPC5 MYL12B AKAP13 CAMK2D ADK NUP88 COL20A1 ZCCHC24 DKK4 CDH11 TERT ARPP21 PXDNL FSTL5 KYNU PARD3B CNTN4 IRF2 IFT80 SMAD9 ATP11A SPG7 IGF2R C16orf82 CCNA2 RCC1L CNTNAP5 GSAP LAMA5 EFCAB5 C11orf24 ZCWPW2 ANO1 LRRFIP1 HYLS1 GALNT10 SV2C TMEM278 DNAI1 PCDH9 WDR49 NFIC LETM2 EEPD1 SLC25A18 GRAPL TACC2 SPEF2 TGS1 NCAM2 ZNF620 SUPT5H HTR3D NACC2 RELN EDF1 VIRMA HFM1 EDIL3 TFDP2 SMARCD1 PCTP SPECC1 NUB1 KIF13A ZMAT4 DPP6 FUT8 CCDC7 PDGFRA TNFRSF17 SHROOM3 BICDL1 RIMBP2 NLRP5 COL6A3 PHACTR3 PCDH15 VWA3B ELOVL6 SPATS2L HELZ C1orf198 GLIS3 ATP2B2 RAI1 COL22A1 PLPP1 ODAD2 GCSH COL15A1 ADAM32 KANSL3 CLTCL1 IQSEC3 ARID1B ARIH2 EBF1 VWA5B1 VTI1A CLYBL DNAH1 CDH13 RNF44 STAC GAB2 PATZ1 SLCO3A1 FN1 ILRUN KTN1 PABPC3 CDIN1 SORCS3 SLC10A1 DOT1L CASP10 MIER1 MTRF1 WASHC1 PLXDC1 PLIN4 VAV2 TRERF1 ASAP1 GPM6A ABR ARHGEF12 CCDC93 IPO11 SWSAP1 ACOT7 LOXHD1 TRAPPC9 DCT PACS1 CDH18 PDE11A CYP4F11 HS3ST2 CHST11 BAX LIMK1 ARID1A RAPGEF1 ADAM9 THSD7A JAKMIP1 STARD13 PADI3 LSM14A NRG3 ADCY2 PHLPP1 RBFOX2 EIF4A3 DIAPH1 CCDC158 NTN1 OR14I1 PLXNB2 HDAC9 PAXBP1 LRSAM1 GNAT1 FRRS1 RUFY1 DOCK9 SETD9 AKR1C2 ZNF891 SND1 FAT3 INVS CCDC144A SLCO5A1 HMG20B CELSR1 EEF2K DDX19A NBEA GRM7 PLEKHO2 ANKHD1 GGT1 ACMSD MUC12 RNF10 GMDS PIP4K2C LSS VPS72 TTC39C POTEH MLIP TLE2 EPN2 MOB2 ALB RERE SYPL1 LRP2 EXOC6 THAP8 NELL1 TBC1D5 NKAIN2 CDH8 FRAS1 ENG P4HB CLUL1 RBM20 ETV2 GRIN2B ABCB4 DESI2 FANCM TBXAS1 AHRR DEFB4B ARL8B LSM8 MYO3B ADCY9 ABCA4 SRMS ADAMTSL3 MAT2B PCSK6 GPC6 LTO1 MRPL20 RWDD4 ERN1 APBA2 DHX30 CEP192 VIPR1 AGO1 TNRC6B GRID2 PEPD CHLSN SORCS2 RPS6KA5 INO80D SCFD2 EPB41L1 C7orf57 ATP6V1E1 BSND AFF3 COG5 ENY2 DAPK1 WASF2 MON2 KIAA0825 TANC1 CDH6 NLRC5 KSR1 RPN1 GREB1 PRKCE SLC26A3 SLC9A4 GGNBP2 ZGPAT ZNF704 TPCN2 STXBP5 FREM1 DNAAF4 BTBD9 ATP10D SLC8A3 VXN STXBP6 NUBPL IGSF11 SLC12A3 SHISA6 ENDOU SULT2B1 ELP2 RSRC1 COL4A1 MACF1 BBS5 AMN1 DIP2C CELA3A NXN RPL4 GALNT7 MATCAP2 RBPJL ITGAM MAP2K3 NOP58 RBFOX3 DDX6 CDKN2A FYB1 PLXDC2 KIF26B ARHGAP42 SENP5 ZNF729 GPHN DNPEP TOX C9orf85 COL5A1 LRATD1 C19orf44 GRIN2A CFAP251 RAPGEF6 SPRED2 CDK5RAP2 ZNF586 IPCEF1 ACTA2 HORMAD2 CARM1 ARHGEF37 LEKR1 GNG2 PIK3C2G WDR64 NR3C2 SMARCC1 PIK3CG OR4F16 OSCP1 ZNF605 HDDC2 ACSL1 AZIN1 HIVEP3 CNTN5 SEMA6B PUS1 ST18 THEM6 PARP12 BCAR3 PLCG2 CECR2 RCAN2 CNTNAP2 MAP3K13 PPP2R5C IQUB AHI1 MBTD1 CNTN6 ADAMTS12 PDE7A CYP4B1 ZHX2 ALK SIM1 HERC2 CDH4 SEC14L1 MMP16 SNRNP70 CYTH1 UBE4B CFAP221 PALM GRIK2 ANTXR2 SIDT1 DNM3 IQCJ-SCHIP1 IL1R1 ATP11B KCNJ6 IFT140 LRRC28 JPH1 METAP1D ZNF19 EFR3A VEGFC COL23A1 IL1RAP TXNDC16 SVEP1 ME3 SPART ANO4 SLIT3 ELN C21orf58 GSK3A CPS1 SORCS1 NBPF20 CLVS1 APLNR CDYL2 FTO KCNH5 SEL1L3 PKHD1L1 SIPA1L1 FMN2 ARHGAP32 VSTM1 DEFB4A PDZRN4 SORL1 CCDC91 ACSL3 ZNF813 NPR2 NUCLEOLIN L3MBTL4 MB21D2 XPO6 EMILIN2 FCHO1 SOX5 ZNF69 MSRB3 DTD1 ARHGAP10 CLSTN2 FST ADAM12 RHOB FXYD1 PRPSAP2 ZBTB38 CALCOCO2 SRCAP LYST ZNF595 MUC4 CLPTM1L RNPS1 CENPC TCF7L1 CENPF UBE2H CDKN1B IDH3A SPMAP2L SF3B1 EPB41L2 PLEKHA6 COBL ANKRD12 MYT1L CBFA2T2 GRM5 UBR2 ANKRD11 KIAA1671 OSTM1 DOCK4 KIF5C YEATS4 ECPAS ASIC2 C2CD4A AGBL4 CDC27 MS4A13 GLP2R KDM8 NECAB1 LANCL1 MRPL45 HNRNPH1 BTRC HPSE2 CDKAL1 TLCD3A SELENOP ELAVL2 RP1 GLTP MAPK9 CABIN1 SLC12A7 ARHGAP15 ACACA FGGY L3MBTL3 KDELR2 ARSA CADM1 KLF9 TPTE2 SLC71A2 AGK RALY SLC6A6 EBF4 BANK1 CD163L1 RAB11FIP4 HIGD1A COPS3 BBS7 CXCR4 ARSG HCN1 CNTNAP4 TRIM2 EMC7 CIBAR1 DHRS7C OBSCN CD163 LMLN MYOCD KCNN3 MYO10 POTEG ARMC9 CADPS PPFIA1 EYA4 PTPRN2 PRKACA CSMD3 SH2D4A SAR1A UNC45B EYS EPS8 NUP205 FLNB MGME1 DPP10 ATAD5 NOL9 TNP1 OR10AG1 NSD2 CDON PATE1 CROCC GGH ZNF804B TXLNB NBPF10 NRDC BTF3L4 MOSPD3 DEFA1 SYN3 RICTOR SUDS3 TAFA5 SWAP70 INPP4B FGF12 CDC73 TUSC3 ERBB4 TBC1D2B ZDHHC11 MTOR NSMCE2 DUSP22 SLC1A7 ATF7IP2 SLC60A1 NIPBL BNIPL STN1 TYW1 ELK3 USH2A MROH2A SNX27 ESCO1 SETX SAFB FAM168A MRGPRD
